Source: Rummagene, which extracts columns of genes from supplementary tables. Genes are given as human symbols even where the study used another organism, and not in the table's order.

Genes (91): AHCY ANK3 ANXA6 APOE ATF7IP2 ATP2B1 BCO2 BMP5 BNC2 BST2 CD74 CDH3 CDKN1C COL11A1 COL1A1 COL1A2 COL3A1 COL6A1 COL6A2 COL6A3 CPE CRB2 CSRP2 DCN DDIT4 DDR2 DLK1 DSC2 DSG2 DSP FGFR2 FNDC5 FOXH1 GATA6 GPRC5C HAND1 HAND2 HNRNPA1 HOXB3 IGFBP3 IRX3 KCTD12 KRT19 LAPTM4A LGR4 LRRN3 LUM MAGED1 MDK MEST MSX2 MXD4 NCAM1 NME4 NTRK2 PBX3 PCOLCE PDE3A PDGFRA PKP2 PLAT PLD3 POSTN PRPH PTPN13 QPRT RAB38 REC8 RELN RERG RGS4 RHOBTB3 RSPO3 SERPINB9 SERPINF1 SLIT2 SOX4 SOX6 SPARC SYT10 TECRL TM7SF2 TMEM141 TMEM88 TNNI1 TPM1 UCP2 VCAN VIM WFIKKN1 ZFP36L1
Column: mmc2.xls-EP_diff_top50DE-Cluster_0

Genes (98): ADGRL4 AFAP1L1 ARGLU1 ARHGAP29 BEX1 BGN CALCRL CAVIN1 CCDC85B CD34 CD40 CD9 CD93 CDH5 CLIC1 COL4A1 COL4A2 COTL1 DEPP1 DIPK1B ECSCR EFNA1 EFNB2 EGFL7 ESAM ETS1 F11R F2R F2RL2 FAM107B FAM124B FLI1 FLT1 GJA4 GNG11 GSN HAPLN1 HES4 HEY1 HEY2 HLA-E HOPX HSPG2 ICAM2 IFI16 IGFBP2 IGFBP4 ITM2B KDR KLF2 KLHL4 LAPTM4B LIFR LIMCH1 LIMS1 LMO2 MECOM MEF2C MMRN2 MYCT1 NHERF2 NOTCH1 NOTCH4 PALM2AKAP2 PCDH17 PDLIM1 PECAM1 PLK2 PLVAP PLXND1 PRCP PROCR PRSS23 PTP4A3 RAMP2 RASGRP3 RDX RHOC RNASE1 S100A16 S100A4 SAT1 SEC14L1 SLC2A3 SOX17 SOX18 SOX7 SPTBN1 TAGLN2 TFPI TGM2 TIE1 TLNRD1 TSC22D3 TSPAN13 UNC5B VAMP5 VAMP8
Column: mmc2.xls-EP_diff_top50DE-Cluster_1

Genes (100): ANLN ANP32E ARL6IP1 ASPM AURKA AURKB BIRC5 BUB1 BUB1B BUB3 CALM2 CCDC34 CCNA2 CCNB1 CCNB2 CDC20 CDCA2 CDCA3 CDCA8 CDK1 CDKN3 CENPA CENPE CENPF CENPW CEP55 CKAP2 CKAP5 CKS1B CKS2 DEK DEPDC1 DEPDC1B DLGAP5 DNAJA1 DTYMK DYNLL1 ECT2 FABP5 GTSE1 H2AX H2AZ1 HMGB1 HMGB2 HMGB3 HMGN2 HMMR HNRNPH3 HSP90AA1 JPT1 KIF11 KIF14 KIF20A KIF20B KIF22 KIF23 KIF2C KIF4A KNL1 KNSTRN KPNA2 LBR LMNB1 MAD2L1 MKI67 MORF4L2 MZT1 NASP NCAPD2 NCAPG NDC80 NEK2 NUCKS1 NUF2 ODC1 PBK PCLAF PIMREG PLK1 PRR11 PSRC1 PTTG1 RAD21 RAN RANBP1 SFPQ SGO2 SMC4 STMN1 TACC3 TMPO TOP2A TPM1 TPX2 TTK TUBA1B TUBA1C TUBB4B UBE2C UBE2S
Column: mmc2.xls-EP_diff_top50DE-Cluster_2

Genes (100): ACAT2 ACTC1 ART5 ASF1B ATAD2 ATAD5 BARD1 BRCA1 BRCA2 CCNE1 CDC6 CDCA4 CDCA5 CDCA7 CDK1 CDT1 CENPK CENPU CENPV CHAF1A CHEK1 CLSPN CSRP2 DEK DHFR DIAPH3 DNAJC9 DNMT1 DTL DUT EMP2 ESCO2 FABP5 FBXO5 FEN1 GINS2 GMNN H1-2 H1-3 H1-5 H4C3 HAND1 HAT1 HELLS HNRNPAB ID2 KRT18 KRT8 LUM MAD2L1 MASTL MCM10 MCM2 MCM3 MCM4 MCM5 MCM6 MCM7 MEST MGST1 MMS22L MSH6 MYBL2 MYL7 MYL9 NASP NHERF1 ORC6 PAICS PCLAF PCNA POLD3 PSMC3IP PTN RAD51 RAD51AP1 RANBP1 RFC2 RFC4 RMI2 RPA3 RPL22L1 RRM1 RRM2 SLBP SMC3 SRSF2 SRSF7 TK1 TPM1 TYMS UBE2T UHRF1 UNG USP1 VRK1 WDHD1 WDR76 XRCC2 ZWINT
Column: mmc2.xls-EP_diff_top50DE-Cluster_3

Genes (95): ACP3 ALCAM ALPL ARL4C BBS9 BTBD3 C11orf96 CCDC160 CCND1 CDH6 CITED2 CLDN6 CLU CNKSR3 CNTNAP2 COL2A1 CRABP1 CRABP2 DDIT4 DLX5 DST EDNRA EDNRB ENC1 EPCAM FOXD3 FZD3 GABRP GADD45A GAPDH GAS1 GPM6B HMGA2 ID3 ID4 IFITM3 IFT57 IGFBP2 IGFBP5 IGFBPL1 L1TD1 LAMP5 LDHA LIN28A MAFB MAP1B METRN MPZ MSX2 NEFM NNAT NOG NR6A1 NRP2 PAX3 PCDH10 PFN2 PKDCC PKM PLP1 POU5F1 PPP1R1A PRTG PTPRZ1 RHOB RND2 ROR1 SGK1 SLC2A1 SLC2A3 SLC7A11 SLIT1 SNAI2 SOX2 SOX9 SPINT2 SRGAP3 STT3B SUCO TFAP2A TFAP2B TFAP2C TNNT1 TPBG TRMT9B TSHZ2 TTYH1 TUBB2B UBL3 UCHL1 WLS WNT1 ZFHX4 ZFP36L2 ZIC2
Column: mmc2.xls-EP_diff_top50DE-Cluster_4

Paper: PMC11096437
